Paper: PMC9249718
Gene lists read by software from the paper's tables and supplementary files (Rummagene). Names were converted to human gene symbols, whatever the organism studied; row order is not kept.

Column: 11912_2022_Article_1270.nxml--Gene
Caption: associated with high-risk patients and poor prognosis in neuroblastoma are segmental gain of chromosome **1**  Recurrent gene amplifications and mutations in neuroblastomaMYCNALKLIN28BTERTATRXPHOX2BARID1AARID1BBARD1LMO1TP53
Genes (11): ALK, ARID1A, ARID1B, ATRX, BARD1, LIN28B, LMO1, MYCN, PHOX2B, TERT, TP53
